Source: Rummagene, which extracts columns of genes from supplementary tables. Genes are given as human symbols even where the study used another organism, and not in the table's order.

Genes (6): CXCL8, ITGAM, IL6, SOCS3, PTPRC, MT-CO2
Column: 12974_2018_Article_1338.nxml--Unnamed_0
Caption: the reference dye. The sets of primers used are listed in Tables 1 and **2**  Primer pairs for Homo sapiensNFκB1 (P50/P105)RelA (P65)COX2IL1βTNFαIL6IL8CD45CD11BSOCS318SRNA

Paper: PMC6220455
